Gene lists read by software from the paper's tables and supplementary files (Rummagene). Names were converted to human gene symbols, whatever the organism studied; row order is not kept.

Genes (23): HOXA10, HOXB13, HOXB8, EN1, HOXA11, HOXC13, HOXA1, HOXC10, HOXC9, HOXA2, HOXA3, HOXB1, HOXC11, HOXA5, HOXC4, HOXA4, HOXB2, HOXC8, HOXB5, HOXB7, IRX2, HOXA9, HOXC6
Column: fnut-03-00010.nxml--Unnamed_0

Paper: PMC4835715
